Paper: PMC11671903
Source: Rummagene, which extracts columns of genes from supplementary tables. Genes are given as human symbols even where the study used another organism, and not in the table's order.

Column: gutjnl-74-1-s002.xlsx-Supplemental_Table_4-Unnamed_1
Genes (118): AASS, ABHD6, ADAM33, ADCY7, AHCY, ALDH9A1, ANG, ARID5B, ARPC5L, ATP8A2, ATP8B3, BAG1, BLK, BOLL, C5orf15, CALN1, CDCA7L, CEND1, CHRNA6, CNTFR, COX7B, CYP2C8, CYP3A5, DKK2, DMRTC2, DNAAF6, DUSP7, DZIP1, EIF2S3, EMX2, ENKD1, FCER1G, FEV, FSTL1, G2E3, GAL3ST4, GBP6, GHR, GJB2, GJD4, GPR108, GRIA1, GUCA1A, HESX1, HSPA4, IFT74, ING1, ITGA1, KDM3B, KIF1C, KLK4, MAGEE1, MANEAL, MAP3K12, MBD5, MCRIP2, MMP28, MPP4, MRPS25, MTMR14, NEURL1B, NEUROD1, NSUN2, OGFRL1, OR51B2, PALM, PDZD2, PECR, PEX5L, PLA2G12A, PLA2G15, PPP1R36, PPP4R4, PPP6R2, PROKR2, PRSS38, PRSS8, PTK2B, RAPGEF6, RAPGEFL1, RBPMS2, RECK, RPL26, RXFP4, SERPINB2, SH2B2, SH3GL1, SIRT6, SKIDA1, SLC25A27, SLITRK4, SLX1A, SLX1B, SMARCA2, SNAP23, SNAPIN, SPACA3, SPATA16, SPATA17, SRSF7, STK4, STMN1, SUCNR1, SYNGR3, TLX3, TMEM184B, TMEM185B, TMEM63A, TNIP1, UBE2C, UBL3, VPS18, WASF1, WBP1, ZFYVE16, ZNF169, ZNF616, ZNF717

Column: gutjnl-74-1-s002.xlsx-Supplemental_Table_7-Supplemental_Table_7_Expression_patterns_for_cytotoxic_exhausted_naïve_and_Treg_scores_calculation
Genes (29): CCL3, CCL4, CCL5, CST7, CTSW, EOMES, GNLY, GZMA, GZMB, GZMH, GZMK, GZMM, HOPX, IFIT3, IFNG, ITK, KLRB1, KLRC1, KLRC3, KLRD1, KLRG1, KLRK1, MYO1F, NKG7, PFN1, PRF1, SH2D1A, ZEB2, ZNF683

Column: gutjnl-74-1-s002.xlsx-Supplemental_Table_7-Unnamed_1
Genes (28): BATF, BTLA, CD244, CD38, CREM, CTLA4, CXCL13, ENTPD1, EOMES, FOXP1, HAVCR2, LAG3, LAYN, MYO1E, MYO7A, NR4A1, NR4A2, NR4A3, PARK7, PDCD1, PHLDA1, PRDM1, SNAP47, TBX21, TIGIT, TOX, VHL, WARS1

Column: gutjnl-74-1-s002.xlsx-Supplemental_Table_7-Unnamed_2
Genes (18): BTLA, CD70, CTLA4, ENTPD1, FOXP3, ICOS, IKZF2, IL10, IL2RA, LAG3, LAYN, LGALS1, NT5E, TGFB1, TIGIT, TNFRSF18, TNFRSF4, TNFRSF9
